Paper: PMC12729120
Gene lists read by software from the paper's tables and supplementary files (Rummagene). Names were converted to human gene symbols, whatever the organism studied; row order is not kept.

Column: 13287_2025_4741_MOESM1_ESM.docx-0-Gene_name
Genes (8): ATP6V1A CXCL8 IL3 IL6 MAP1LC3B MMP3 PINK1 SIRT1
